Paper: PMC8296009
Source: Rummagene, which extracts columns of genes from supplementary tables. Genes are given as human symbols even where the study used another organism, and not in the table's order.

Column: ao1c01465_si_001.xlsx-Contaminant_list-Unnamed_2
Caption: ao1c01465_si_001.xlsx
Genes (8): ALB, GLUD1, KRT1, KRT10, KRT2, KRT86, KRT9, KRTAP6-1
